Paper: PMC11971302
Gene lists read by software from the paper's tables and supplementary files (Rummagene). Names were converted to human gene symbols, whatever the organism studied; row order is not kept.

Column: 41598_2025_95593_MOESM1_ESM.xlsx-Table_S7-Unnamed_6
Genes (30): ATF7, FOS, FOXD3, HOXA4, HSF4, JUNB, KLF9, MEF2A, MEF2C, MEF2D, NKX2-3, NKX2-4, NKX2-8, NKX6-3, NR1I2, PAX6, POU4F1, POU4F2, POU4F3, RREB1, TEAD3, THRB, ZIM3, ZNF136, ZNF35, ZNF354A, ZNF384, ZNF416, ZNF766, ZSCAN4

Column: 41598_2025_95593_MOESM1_ESM.xlsx-Table_S8-Unnamed_6
Genes (14): FOXB1, FOXC1, FOXC2, FOXD2, FOXE1, HMBOX1, HOXC12, HOXD11, POU2F3, REL, RELA, ZBTB26, ZNF214, ZNF652
